Paper: PMC9389407
Gene lists read by software from the paper's tables and supplementary files (Rummagene). Names were converted to human gene symbols, whatever the organism studied; row order is not kept.

Column: Table_7.XLSX-Sheet1-geneNames
Caption: Click here for additional data file
Genes (16): HLA-DMA, HLA-DQA1, HLA-F, HLA-B, HLA-DOB, HLA-DMB, HLA-DPA1, HLA-C, HLA-DRA, HLA-A, HLA-G, HLA-DQB1, HLA-DQB2, HLA-E, HLA-DOA, HLA-DPB1

Column: Table_2.XLSX-Sheet1-LPAR1
Caption: Click here for additional data file
Genes (1044): PIK3C2B, LPAR4, CASR, PROCA1, CCN2, POU4F3, LRBA, NRAP, FXYD6, ADAM12, CLIC1, BCL6B, TSKS, HNRNPL, VANGL1, FOXF2, GNG3, KLF11, GPR12, UBE2S, ZNF16, DDX41, ITGBL1, SH3RF2, NDUFB6, TPM4, TMEM184A, INHBA, XRCC2, NPLOC4, DMWD, CLEC11A, CHRNB2, MED26, NDN, SAMD9, SPTLC2, TIFA, AVPR1A, ITGA6, DLG4, PRRT2, DMBT1, ATP1B2, LHFPL3, PRPS2, PTGR2, KIF5C, ADRA1A, POP7, ZNF165, B3GNT9, PPP1R1C, TSEN2, ALPL, DNAJC15, ALDH6A1, ZNF449, NPDC1, SLC26A11, EN1, ZNF613, RAB3IP, PHF20L1, GLUD1, NOX1, STXBP5L, FAM53C, FDPS, ZBTB22, FADD, SYT7, DUSP19, ZNF280B, IFNA21, L3MBTL4, HHLA1, APEX2, EFHC2, TP53INP1, CEP295, CD3E, RARB, MSN, IL36R, CMKLR1, CDC42EP5, MYBBP1A, TRIM54, ZNF597, HADHB, TARS1, TM9SF4, ELOVL3, CPSF4, SLC8A1, SNED1, TNFRSF10B, ZDHHC16, USP1, SLC2A10, TIPRL, GPRC5D, ZDHHC3, CDC37, STAM2, TAAR1, ADORA1, MCM6, ACSM2A, SLCO4C1, ITIH2, COQ8B, NSFL1C, PAX3, BTBD7, PRKCB, PLEKHG4B, TM4SF1, CTSO, ZNF222, TNP1, ZNF398, SIRT6, OR3A3, LMBRD2, SRP9, RDX, RFC2, GATA6, NTS, TRPT1, TIAM2, RPLP0, NEDD4L, ZDHHC22, LARS1, MPPED1, DRD4, NOTUM, GPR25, RETSAT, GRIA1, CIAO3, PSAP, SGK2, SIPA1L2, CCDC9, SPMIP8, HYOU1, BAZ2B, PPP1R3D, KCNE5, TBC1D20, XRCC5, KBTBD8, PHF14, SLC36A1, CCM2, EIF1, SOX2, MAP4, ERF, RAB24, SFI1, GDAP1, KCNIP4, PTPRU, SLC15A3, RBM17, ABCC4, STC2, MRPS12, CILK1, SALL2, CAVIN1, RBM3, LGR5, RERGL, ELMO2, PPP2R5D, MADD, FAM181B, TSLIG2, ZNF502, NCAM1, KDELR3, CCKAR, PTGDR, AK2, MNX1, NEDD8, ENTPD7, SLC39A9, ZNF77, FABP6, SORCS1, RPRD2, ENHO, LGALS9, VMA21, PPP3CB, ANAPC13, PNPLA8, PSMA5, PLOD1, GJB5, RP1L1, PKP2, NECTIN3, IGFBP3, ZMYM6, CCDC149, P4HB, SCFD1, CDO1, TSPAN4, CDC40, FXYD4, HHATL, TRARG1, TBX5, SNRNP200, COPS8, DAB1, PSME1, ATP8B2, EPN3, CAPN9, SNX32, SVOPL, ZNF467, BMP10, TLCD3A, CRX, TREH, RP2, RXFP3, CLCN7, SPATA9, RTKN2, TCF25, GADD45GIP1, PTCRA, AHCYL1, DENND5A, SELENOK, RAX, UPK3B, XIRP2, COL5A2, TELO2, ECSIT, UAP1, H4C1, RPGRIP1, PYGB, C2orf68, CIB2, SPARCL1, APOL2, UBXN8, RAB14, PRSS8, RABEP2, TBC1D10B, UST, SCML2, CCNA2, CEP70, VPS13A, NRP2, MAPK7, AP3M2, PSMB3, SAE1, LATS2, VCPIP1, TEKT2, RNASEH2A, SLC10A1, RNF121, ATP1A1, CD72, LHFPL4, ADCK1, TSBP1, ZW10, C11orf24, BIN1, CFL2, CCL26, KIAA1549, DDOST, AGRN, RIOK1, ATP6V1G2, GKN1, GRN, ORMDL2, SLC33A1, PPP1R14D, CEND1, MTX1, TMCO4, STT3B, MUCL1, DDAH1, SCRN3, CMTM5, CASP8, USP18, RPGR, RBP1, PCSK2, SGSM1, EIF5, ACVR2A, ITPRIPL2, OSCAR, STAC, BPGM, WNK1, TSPAN31, POLR3GL, ULBP2, IRAK1BP1, VPS33A, CSNK1G1, C21orf91, TOR1B, TSPAN3, FASTK, STUM, ODC1, TRIP12, ZFYVE28, GALNT2, PRICKLE1, SNRNP27, TPPP, SDF4, KCNK2, ZNF395, SLC39A10, GJA8, GRIK3, RNF168, GEMIN8, RNF39, ESPN, PHYHIPL, KIFC1, RPS6KB2, ARHGAP4, CEACAM6, OBP2B, OTUB2, JAK1, MYH13, SH3GL3, AGTR2, UBE2Q2, TBC1D8B, ARPC3, TGFBRAP1, UBN2, C3orf38, REG3A, PPM1M, MAEL, COPS4, TYMP, PKP1, ZNF517, SLC67A1, GOLIM4, DDN, SOCS2, FN1, DVL1, DPF1, RCN3, IRF4, ASCC3, PAPSS2, TMEM59L, EIF3M, PDIA3, PNMA1, BET1, PHTF1, SIX1, STK17A, RRM2B, THOC6, HDGF, CAPG, PHACTR2, KLK4, TMEM120A, CHD5, OLFM3, USE1, TBC1D19, LDLRAP1, NAGA, CD151, SLC46A3, PHLDA2, SLC12A8, CCDC42, TRPC4, RHBDD1, CHPT1, EXOSC6, TBPL1, COXFA4L2, FRS3, NMB, OLFML2A, SEMA3C, ARHGAP24, KMO, DUSP14, PPIE, SLC24A2, GPR15, RGS4, LBP, SGMS2, DRP2, PDK3, ZEB2, CUL7, ESS2, EHD3, GPR65, ZRANB1, PTPN11, PPP1R15B, CAPN6, FETUB, RUNDC1, MAST3, RNFT1, GPD1, TMC7, SPATA18, DLGAP4, SUMF2, TOR1AIP2, DNAH6, EVC, CA6, FRK, MIB2, USP43, CARMIL3, SBNO1, KCNJ11, VAMP2, ADAMTS10, KHSRP, PRKAB2, CTSD, SIX6, LZTS2, GPX1, PLPBP, GNAZ, BLMH, PRMT6, POP4, HEMGN, FOXL2, NCDN, IRF1, PPP4R3A, CX3CR1, C8G, MICA, SDR39U1, ARSD, SNRPF, P2RY8, TM9SF1, SPATA12, UNC13A, FBXL13, HS6ST3, GPBAR1, SNX29, TMPRSS5, PTPRB, TRAM2, ACBD3, POLG2, DCK, PKN1, DCTN6, SMARCA1, ARHGEF10L, CLEC14A, ANAPC10, HDX, BCAM, LTB4R, LGALS3BP, KCNQ3, TM9SF2, RASGEF1A, HAPSTR1, TXN2, VWF, RBM8A, TRAK2, ALDH1L2, NKIRAS1, CFHR2, IFI6, HIP1R, MKNK1, ATG4A, SERPINB4, CBFA2T2, MAP4K4, OR5P2, THOC2, CAPN2, OLFM2, ABCD3, EFNA4, RANBP10, ZNF444, HAVCR1, CCR4, MPO, TRIM3, SPINK4, RNASEH2C, CD58, ZFAND6, TRRAP, KCNK16, HOMER3, TNRC6A, PLEKHG1, FGF12, SCRN2, BRF1, LANCL1, PLPP5, COPZ2, EID3, KLHDC7B, DNAJC14, YIPF5, MTHFD2, PEF1, HSPA4, SLC25A26, COPS7A, PTBP1, IGFBP2, MRPS23, SCPEP1, ASB14, SAMD12, PIM1, EYA4, ZFR, PAM, AMPH, GRIN1, MYH7B, RFTN1, MCM7, NLGN3, TMEM138, HLA-DMB, TIAM1, DCBLD1, DUSP12, SNN, BTNL9, WDR17, CIMIP2C, KIAA0319, EGR3, P3H3, DNAJB11, TMEM106C, NKAPD1, KCNJ5, CASKIN2, PACS1, HOXA3, C5orf46, CLIC3, GPHB5, PCNX2, FGF16, L3MBTL3, DENND2A, ZNF567, LRRC8D, TFG, GABRR1, BCL7A, PRR16, LDHD, MGP, SLC60A1, ANGPT4, SEPSECS, TMEM50A, SOX10, GLIPR1, DCX, NETO2, FAM181A, ERCC8, PEX12, RBM5, GALNT3, DRC7, TACR1, XIAP, MRPL12, SNPH, MYL1, CDCA7, ECM1, SORBS1, GNG7, CBR4, NR1I2, TMEM177, HPSE2, HLA-G, PCBD1, AKR1B10, PPME1, SKIC2, CD59, TFB2M, PEX13, FNDC1, LMO3, FAM161B, RBM47, SPINK1, C2orf69, NPAS3, PSG1, UBXN1, CD3D, RAB1B, BCL2L13, MAL, PIK3CG, TMEM270, TMEM69, PRPS1, ARCN1, TJAP1, PIK3AP1, SCFD2, SEC31B, CDKN2A, DNAH3, BUB3, MRPL11, EP400, STK11, PTGER2, TMEM102, TIMP2, GAGE1, TMOD3, STX7, TP53BP1, TAF1L, NMNAT3, RFC1, TMEM9B, UBLCP1, GPR85, CRB1, PAPPA, ELAVL1, MRM1, RELN, MRPL45, CPNE6, LCK, NCOA3, ZNF347, TRUB1, CEMIP2, SCYL2, PCID2, PCYOX1, ALDOC, RAP1GAP, PDZRN4, CSPG5, HDLBP, UAP1L1, GOLGA3, KCNA2, TNFRSF10A, PDE1C, RBM26, ARHGDIB, SLBP, GAB1, ARF5, TMEM74, SLC39A3, CAPS, IL11RA, TDRD3, NAT10, TMEM37, TRPC6, MLH1, EGFLAM, LRRC42, AKAP1, MMADHC, CCT8, TPX2, SH2D4A, RTN2, DRD5, PDS5B, DNAJB9, FCER1A, ATG9A, LPL, CKAP4, MAP3K7, CACNA1S, SIRPB1, HMBOX1, PSMD8, PRPS1L1, SLC30A1, ANO1, GATD1, ATP2C1, ENG, NCAPD3, PSMF1, KCTD17, ITGA7, DNAAF9, PDXK, EAPP, RASGRF2, PTDSS2, TP53I13, SH2B2, HLX, CLDN19, CALCOCO1, TRAFD1, HOXD9, NOTCH3, SPRY2, CSRP1, POFUT4, PDE9A, CST8, ATXN7L1, ZFHX4, OLIG2, DHRS11, MAP6D1, SMYD1, QDPR, MANSC1, MYL7, MRPL51, DNAAF11, FGG, LZTR1, ATAD5, ZFYVE19, WNT2B, UBIAD1, DSP, TMPRSS3, UBTF, TLE2, VGLL3, ADGRA3, EME2, PSMC5, COMMD1, CHST2, SLC27A1, KCNN1, SLITRK1, UFD1, VCP, LILRA1, F2R, CAMK1G, SSRP1, CHAF1A, TAF13, NID2, BTBD3, SATB1, RBIS, SULF1, PICALM, SLC25A16, KIF2B, SP100, GSTA3, APOL1, VWA5B2, SUSD1, PFKP, BAIAP2L1, HDGFL3, DNAJC11, CUL4A, ZMAT3, CA12, ZNF45, TNFRSF19, ADSS2, FA2H, ITGB4, INPP4B, ELAVL2, AKT1S1, OSTC, RNF14, HTR2B, OSTM1, CABP1, CNTN2, C10orf88, PCK2, SGCA, DELE1, CTBS, HSD3B7, TSSK3, ALDH1B1, RAD1, OTUD7B, MLPH, GAA, ACE2, MST1, CMTM3, HNRNPUL1, MSH4, KEL, GTPBP6, SGSH, GABRA2, THSD4, ATP8A1, ATP13A4, KCNS1, ITGA2, GFPT1, EPS8L2, SLC25A11, TSPAN15, TSLP, OSR1, OSGIN1, CCDC81, DGKH, GM2A, TAF1C, SPTBN2, AHCY, MED17, LARP6, PDE2A, DHDH, HMGCS2, PIGB, SLC37A3, TSHZ2, LRRC34, RSPH14, HMGN1, KRTCAP3, NLRX1, ZNF668, CD2, ALDH18A1, SCO2, CHD7, HRH1, ZNF282, DND1, IGSF22, CNGB1, POLR1H, CRHR1, FMO3, VPS41, SERTAD1, FIZ1, ZAP70, HSPB2, RRAS2, CD27, STAC2, C1orf21, PCDHB2, MYBPC1, AADACL2, PRDX6, CCDC62, TFCP2L1, LMOD1, HMCN2, KRTAP4-5, THAP6, DEFB125, FBP1, NLRC5, SERPINB13, TRIM25, LPAR2, NGRN, ELN, MAP1B, HIVEP1, ADAMTS17, CHAC2, CEACAM8, C22orf39, MANEAL, SLC16A7, RHEB, TP73, POLR3G, AK3, BNC2, CES3, ACVR1B, PTDSS1, UCP1, KIF25, COL8A1, ATP6AP2, IGF2BP2, BTN3A3, MTO1, SPNS2, ANOS1, RAPH1, PLD4, GALNT1, PSKH1, VCAN, KRT40, MAP1LC3B, IQUB, RIC1, GPR107, CEP126, RHOT2, PEMT, CNIH3, CHD4, C16orf86, PCGF6, ACR, FBXO32, TYRP1, STK11IP, CCNB1IP1, SSR3, L1CAM, MYG1, AKR1A1, RPRD1A, MYL9, CBX1, NKX2-2, CD2AP, POSTN, CADM2, PADI2, PASK, ADAM7, TXLNA, MYRIP, NTN4, SPAG6, TMEM200B, DSG3, CCRL2, RGN, MYOC, CLIC4, CDCP1, ATIC, ZNF365, CTR9, PIGP, SLC22A14, METAP1, ZNF764, TBCD, HES2, CCDC70, RHOA, MED31, KRT19, EZR, RB1CC1, FAS, CASZ1, PTPN21, DGLUCY, LTBP2, LRRTM2, LRRN4, LGI2, SNCG, DDX19A, MYOZ2, SYNPR, CHD3, DUSP9, LILRA5, PTPRJ, PTCH2

Column: Table_12.XLSX-Sheet1-ID
Caption: Click here for additional data file
Genes (229): HEATR5B, MCUB, CRAMP1, TMEM98, MGST1, REXO5, TAC1, ENPP4, CD79B, KDM1A, MTMR7, DBF4, PAX6, SPAG9, FMO3, DHX33, ZNF195, TKTL1, MPO, ZNF263, CIAPIN1, PRKAR2B, PNPLA4, CREBBP, CEACAM21, SKAP2, ABCB5, MMP25, TMEM132A, SS18L2, COPZ2, ITGAL, ICA1, RHBDF1, RAD52, GCFC2, MAP3K9, MPND, SARM1, TMEM176A, LASP1, AP2B1, SOX8, SCYL3, CX3CL1, SLC22A16, CDKL3, PON1, ANKIB1, SCN4A, ASB4, VPS41, CROT, POLR2J, WDR54, COX10, ZFX, CACNA2D2, MYH13, UPF1, MAP3K14, MSL3, CYB561, PDK4, SYN1, DLEC1, CASP10, CYP51A1, FUCA2, NFIX, LAS1L, TSPOAP1, ADIPOR2, SLC25A5, AK2, CRLF1, POLDIP2, ETV1, THSD7A, PRSS22, NDUFAB1, YBX2, IL32, AASS, NOS2, FGR, SLC7A2, ITGA3, TBXA2R, TNFRSF12A, STPG1, HECW1, SEC62, PLXND1, TTC22, CAMK1G, RPS20, TRAPPC6A, ALDH3B1, CACNA1G, ELAC2, MYCBP2, ALS2, KRT33A, KDM7A, NIPAL3, PDK2, TSPAN6, AGK, CELSR3, CCDC124, RPUSD1, ATOSB, BAIAP2L1, SEMA3F, CDK11A, ARX, HS3ST1, RBM5, IFRD1, GCLC, PGLYRP1, LGALS14, WNT16, CALCR, LAMP2, CDKL5, TSR3, CYP26B1, ZMYND10, ABCC8, CYTH3, RECQL, ARF5, SLC25A13, MAD1L1, LUC7L, CACNG3, TFAP2D, SYPL1, M6PR, PIGQ, SLC13A2, UPP2, SELE, RPAP3, NOX1, TFPI, CDC27, USH1C, GDE1, HSPB6, MED24, IBTK, DNAJC11, ADAM22, DLX6, FARP2, GAS7, CFH, CFLAR, DNAH9, RBM6, ST7L, PAF1, KMT2E, HOXA11, OSBPL7, KRIT1, DPM1, HCCS, NDUFAF7, PRSS21, SPATA20, ST3GAL1, ACSM3, FKBP4, SPPL2B, NADK, PHTF2, PKD1, DBNDD1, ABCB4, PLEKHG6, MYLIP, E2F2, PROM1, CAMKK1, ITGA2B, ST7, FBXL3, GGCT, MAPK8IP2, MATK, KLHL13, TEAD3, NFYA, MEOX1, RALA, MARK4, RHBDD2, LIG3, LAP3, FIRRM, CRY1, ARSD, DVL2, CFTR, TNMD, AOC1, SNX11, BAD, CD99, PAFAH1B1, REX1BD, CCL26, BAIAP3, VPS50, TFAP2B, GTF2IRD1, CD38, ARHGAP44, JARID2, SCIN, RHOBTB2, SLC4A1, PSMB1, ARHGAP33, BLTP2
